Paper: PMC7827472
Source: Rummagene, which extracts columns of genes from supplementary tables. Genes are given as human symbols even where the study used another organism, and not in the table's order.

Column: cells-10-00110.nxml--Ribosomal_Proteins
Caption: rRNA, translation and modification of proteins, and eventually lead to the progression of diseases (**Table 3**)  Involvement of ribosomal proteins in different diseasesRPS19, RPS26, RPL5, RPL11RPS14SBDSDKC1RMRPTCOF1EMG1CIRH1ARPS6, RPS15ARPS4XRPL31RPL34RPL22RPS20
Genes (20): DHDDS, RPL10, RPL12, RPL23, RPL24, RPL3, RPL35, RPL39, RPL41, RPL5, RPL9, RPS12, RPS14, RPS15, RPS20, RPS21, RPS28, RPS4X, RPS5, RPS9

Column: cells-10-00110.nxml--Gene_Involved
Genes (11): DKC1, EMG1, RPL22, RPL31, RPL34, RPS14, RPS20, RPS4X, SBDS, TCOF1, UTP4
